Paper: PMC6334929
Gene lists read by software from the paper's tables and supplementary files (Rummagene). Names were converted to human gene symbols, whatever the organism studied; row order is not kept.

Column: pone.0209178.s001.xlsx-ISAv_QPCR_data-tank
Caption: Figure and Table Summary Files.(XLSX)  Click here for additional data file
Genes (5): C2, C3, C4A, C5, C6
